Gene lists read by software from the paper's tables and supplementary files (Rummagene). Names were converted to human gene symbols, whatever the organism studied; row order is not kept.

Genes (12): ADA2 ATXN7 ATXN7L3 KAT2A SGF29 SUPT20H TADA3 TAF10 TAF12 TAF5 TAF6 TAF9
Column: msphere.00299-23-s0009.docx-0-S_cerevisiae_Subunits
Caption: The strains and plasmids used in this study are listed in **Table S3**  msphere.00299-23-s0010.docxStrains, plasmids, and primers used in this study  Click here for additional data file

Paper: PMC10732044
